Paper: PMC5575002
Gene lists read by software from the paper's tables and supplementary files (Rummagene). Names were converted to human gene symbols, whatever the organism studied; row order is not kept.

Column: 41598_2017_Article_10068.nxml--Gene_symbol
Caption: The pattern of differential expression of genes related to the AR pathway with >**2**  Differentially regulated genes in prostate cancer with >3-fold changes in array plateTGM4FGF8CLDN3PART1FKBP4SPDEFNKX3TGIF1RDH11SOAT1UGT2B15SCARB1BMXAPPL1PAK6MED14UGT1A8HSD3B1CYP21A2TGFB1I1SRD5A2SHHCYP11A1
Genes (22): APPL1, BMX, CLDN3, CYP11A1, CYP21A2, FGF8, FKBP4, HSD3B1, MED14, NKX3-1, PAK6, RDH11, SCARB1, SHH, SOAT1, SPDEF, SRD5A2, TGFB1I1, TGIF1, TGM4, UGT1A8, UGT2B15
